Paper: PMC10107198
Gene lists read by software from the paper's tables and supplementary files (Rummagene). Names were converted to human gene symbols, whatever the organism studied; row order is not kept.

Column: EJH-110-296-s001.docx-0-Table_S1_Gene_list_1
Caption: custom hybridization‐based sequencing panel of 28 genes known to be mutated in MM (Table **S1**)  Supplemental Figure 1. Cytogenetic evolution of MM patients. Fish plot shows the cytogenetic evolution in patients with plasma cell diseases. Days from treatment start are shown above and applied treatment schemes below. Last follow‐up (LF), death (DTH), extramedullary MM (EMM), and plasma cell leukemia (PCL) are indicated in brackets above. Vertical lines indicate performed cytogenetic analyses and/or treatment changes. Time‐points with cytogenetic analyses are indicated in bold. Amp(1q) and del(17p) are indicated by specific colors. A, anthracycline; alloSCT, allogeneic stem cell transplantation; autoSCT, autologous SCT; B, bendamustine; C, cyclophosphamide; D, daratumumab; D‐PACE, dexamethasone, continuous‐infusion cisplatin, doxorubicin, cyclophosphamide, and etoposide; E, elotuzumab; I, ixazomib; K, carfilzomib (Kyprolis); M, melphalan; P, pomalidomide; Pan, panobinostat; PB, peripheral blood; R, lenalidomide (Revlimid); R2, Revlimid and rituximab; T, thalidomide; V, bortezomib (Velcade); w & w, watch and wait Table S1. Gene list Table S2. Patient characteristics Table S3. Comparison of cytogenetic profiles at first analysis and last analysis in 148 MM patients Table S4. Cytogenetic profile at first FISH analysis and subsequent relapses Table S5. Relationship between chromosomal changes at relapse and MM subgroup Table S6. Clinical characteristics of patients with acquired amp(1q), del(17p), and tetraploidy Table S7. Mutational profiles of samples in the amp(1q), tetraploidy and control group Table S8. Comparison of mutational profiles between amp(1q), tetraploidy and control group Table S9. Comparison of mutational profiles between untreated and treated samples  Click here for additional data file
Genes (28): ATM, PRDM1, IDH1, KDM6A, DIS3, ATRX, KMT2C, IDH2, BRAF, ARID1A, SF3B1, KLHL6, TET2, CCND1, CREBBP, RB1, TP53, PTPN11, EGR1, KMT2D, NRAS, UBR5, TRAF3, NF1, DNMT3A, TENT5C, KRAS, EP300

Column: EJH-110-296-s001.docx-6-Table_S7_Mutational_profiles_of_samples_in_the_amp_1q_tetraploidy_and_control_group_2; EJH-110-296-s001.docx-7-Table_S8_Comparison_of_mutational_profiles_between_amp_1q_tetraploidy_and_control_group; EJH-110-296-s001.docx-8-Table_S9_Comparison_of_mutational_profiles_between_untreated_and_treated_samples
Genes (23): EGR1, KMT2D, KDM6A, TENT5C, ATM, EP300, KMT2C, DNMT3A, NRAS, NF1, KRAS, RB1, ATRX, ARID1A, CCND1, CREBBP, KLHL6, DIS3, BRAF, TRAF3, UBR5, TET2, TP53
